Paper: PMC10940711
Gene lists read by software from the paper's tables and supplementary files (Rummagene). Names were converted to human gene symbols, whatever the organism studied; row order is not kept.

Column: 41598_2024_56583_MOESM1_ESM.docx-0-Gene
Genes (9): BCL2, CD79B, CREBBP, KLHL6, MCM5, MYC, MYD88, TP53, TSHZ3

Column: 41598_2024_56583_MOESM4_ESM.xlsx-工作表1-Supplementary_Table_S4_Estimated_coefficients_of_94_selected_genes_for_PMS_estimation
Genes (94): ACTL6A, ADGRE2, AEBP1, AIF1, ANTXR1, APBB1IP, ARHGAP9, ASPM, AXIN2, AXL, BCL2, BLM, BMP4, BRCA1, BUB1B, C3AR1, CCL20, CD180, CD52, CD72, CD79B, CD93, CDC25A, CDH11, CENPE, CENPO, CFTR, COL15A1, COL1A2, COL5A1, COL5A2, CORO1A, CREBBP, CRISPLD2, CSF2RA, CTSC, CXCR2, DEPDC1B, DNMT1, DPEP2, DTL, E2F7, EME1, ENO1, ERCC6L, ESPL1, EVI2A, EZH2, FANCD2, FBN1, FCGR2B, FCGR3A, FILIP1L, FLVCR2, GPR65, GPR84, HELLS, HMGB2, IL12RB1, IL16, IL6, IPO4, IQGAP3, ITGAL, ITGB2, LGR5, MCM5, MEFV, MPEG1, MRTO4, MSR1, MYD88, NCKAP1L, ODAM, PHLDA1, POLQ, RAD51, RAD54L, RNF43, S100A12, SASH3, SIGLEC10, SKP2, SLA, SLC44A4, ST8SIA4, TEK, TLR7, TNFAIP3, TP53, TROAP, TSHZ3, VWA2, WDHD1
